Paper: PMC4650727
Gene lists read by software from the paper's tables and supplementary files (Rummagene). Names were converted to human gene symbols, whatever the organism studied; row order is not kept.

Column: cddis2015179a.nxml--Gene
Caption: diseases including MS.51 Patients with MS have been found to share specific epigenetic modifications (**Table 2**)  Representative key epigenetic modifications found in multiple sclerosis patientsTMEMPEX14CDKN2BFASMCJMDGIPGK1TP73CDH1PAX5SYKNot specifiedTNFalphamiR-17miR-20amiR-17-5pmiR-155miR-25miR-106b
Genes (10): PGK1 SYK DNAJC15 FABP3 FAS PAX5 PEX14 CDKN2B CDH1 TP73
